Paper: PMC8932532
Gene lists read by software from the paper's tables and supplementary files (Rummagene). Names were converted to human gene symbols, whatever the organism studied; row order is not kept.

Column: JEM_20200731_TableS1.xlsx-Sheet1-Table_S1a_Top_20_cytokines_predicted_to_regulate_differential_gene_expression
Caption: we identified possible upstream regulators and found several proinflammatory cytokines to be significantly overrepresented (**Table S1**)  shows the top 20 cytokines predicted to be downstream of TIRAP that regulate differential gene expression, significantly activated pathways downstream of TIRAP, and the IFNγ and IL-10 gene sets used in the GSEA analysis  Click here for additional data file
Genes (19): CCL2, CSF1, IFNA2, IFNB1, IFNG, IFNL1, IL10, IL13, IL17A, IL18, IL1A, IL1B, IL1RN, IL23A, IL27, IL4, IL6, TNF, TNFSF11

Column: JEM_20200731_TableS1.xlsx-Sheet1-Table_S1c_IFNү_IL-10_gene_sets
Genes (16): ABCD3, ATF3, BAX, BLVRA, BLVRB, BRCA2, CASP1, CASP10, CASP8, CCL5, CCL8, CCNA1, HMOX1, STAT1, STAT2, STAT3

Column: JEM_20200731_TableS1.xlsx-Sheet1-Unnamed_6
Genes (16): CD38, CEACAM1, CFLAR, CXCL10, CXCL11, CXCL9, DNAJA2, EIF2AK2, FAS, FASLG, IL10, IL10RA, IL10RB, STAT4, STAT5A, STAT5B

Column: JEM_20200731_TableS1.xlsx-Sheet1-Unnamed_7
Genes (15): FGFR1, GBP1, GBP2, IFI16, IFI27, IFI30, IFI35, IFI44, IFI6, IFIT2, IL1A, IL6, JAK1, STAT6, TNF

Column: JEM_20200731_TableS1.xlsx-Sheet1-Unnamed_8
Genes (10): IFIT3, IFIT5, IFITM1, IFITM3, IFNG, IGF1R, IGFBP4, IL10RA, IL12RB1, IRF1

Column: JEM_20200731_TableS1.xlsx-Sheet1-Unnamed_9
Genes (10): ISG15, ISG20, ITGB7, KNTC1, LAMP3, MX1, NAMPT, OPTN, PML, RAB29

Column: JEM_20200731_TableS1.xlsx-Sheet1-Unnamed_10
Genes (10): SECTM1, STAT1, STX11, TAP1, TMOD1, TNF, TNFAIP2, TNFAIP6, TNFSF10, TOP1

Column: JEM_20200731_TableS1.xlsx-Sheet1-Unnamed_11
Genes (5): TP63, TYMP, UBE4B, VCAM1, WARS1
